Paper: PMC5355165
Gene lists read by software from the paper's tables and supplementary files (Rummagene). Names were converted to human gene symbols, whatever the organism studied; row order is not kept.

Column: oncotarget-08-14089.nxml--Target_in_Wnt_signaling
Caption: to regulate the Wnt signaling pathway indirectly by targeting elements in other pathways (Table **3**)  MiRs targeting other signaling pathway componentsSmad4, RECKSmad7, ZNRF3ZEB1LRH-1Oct4WT1WWOXE2F1, HIPK1MEF2DPTENZNRF3EZH2GNA13, PTP4AITGBL1SLC34A2RhoGDI1, ALCAMCXCR4TNFRSF6BROBO3
Genes (12): CXCR4 MEF2D TNFRSF6B SLC34A2 WWOX WT1 ZNRF3 ZEB1 ROBO3 EZH2 ITGBL1 PTEN
